Paper: PMC12676199
Gene lists read by software from the paper's tables and supplementary files (Rummagene). Names were converted to human gene symbols, whatever the organism studied; row order is not kept.

Column: JCP-240-0.nxml-Table_2-Gene
Genes (5): ACTB, CTSG, ELANE, NOD2, PRTN3
